Paper: PMC9307538
Gene lists read by software from the paper's tables and supplementary files (Rummagene). Names were converted to human gene symbols, whatever the organism studied; row order is not kept.

Column: 467_2021_Article_5328.nxml--Gene_location
Genes (15): CTNS, CYP2R1, DMP1, CYP27B1, CLCN5, VDR, ENPP1, HNRNPC, CYP3A4, SLC34A3, PHEX, FAM20C, FGFR1, SLC34A1, FGF23
